Paper: PMC11491341
Gene lists read by software from the paper's tables and supplementary files (Rummagene). Names were converted to human gene symbols, whatever the organism studied; row order is not kept.

Column: DataSheet1.pdf-1-MF_biomarker
Genes (8): BIRC5, BLK, BMP2K, CCNL2, CCR3, CCR4, CD4, CD5

Column: DataSheet1.pdf-2-CD7
Genes (7): CD14, CD27, CD68, CD69, CD8A, DPP4, TNFRSF8

Column: DataSheet1.pdf-3-CLA
Genes (8): COL18A1, CRABP2, CXCR4, DYNC1I2, HSPA1A, ICOS, IFI6, JPT1

Column: DataSheet1.pdf-4-Unnamed_1
Genes (10): IL13, IL15, IL4, IL5, IL7R, JAK1, JAK2, KIR3DL2, KRT14, KRT5

Column: DataSheet1.pdf-5-Unnamed_1
Genes (6): CD274, MELK, MS4A1, MYC, NPHP3, TNFRSF4

Column: DataSheet1.pdf-6-PLK1
Genes (6): RBM5, SERPINB4, STAT1, STAT6, STING1, TGFB1

Column: DataSheet1.pdf-7-TNFSF11
Genes (5): TOX, TRAF1, TSC1, TXNIP, ZFP36
